Paper: PMC13531919
Source: Rummagene, which extracts columns of genes from supplementary tables. Genes are given as human symbols even where the study used another organism, and not in the table's order.

Column: v1.xml-Table_2-Target
Genes (10): MAPK3, PTGS1, LCK, ICAM1, PPARG, ARG1, BCL2, CXCR3, ALOX5, MMP9

Column: v1.xml-Table_2-Target_1
Genes (10): MAPK14, CD38, G6PD, GLA, ABCB1, NOS3, TBXA2R, ACE, GPR18, DPP4

Column: v1.xml-Table_3-Target
Genes (5): MMP9, ICAM1, MAPK3, BCL2, PPARG
